Paper: PMC12302341
Source: Rummagene, which extracts columns of genes from supplementary tables. Genes are given as human symbols even where the study used another organism, and not in the table's order.

Column: mmc1.docx-0-Unnamed_0
Genes (29): ASXL1 BCOR DNMT3A ETV6 EZH2 GATA2 IDH1 IDH2 JAK2 KIT KRAS NPM1 NRAS PHF6 PTPN11 RAD21 RUNX1 SETBP1 SF3B1 SMC1A SMC3 SRSF2 STAG1 STAG2 TET2 TP53 U2AF1 WT1 ZRSR2
